Source: Rummagene, which extracts columns of genes from supplementary tables. Genes are given as human symbols even where the study used another organism, and not in the table's order.

Genes (24): ACTL6A, EDNRA, ELOB, ESR1, FOXA1, GATA2, GATA3, HOXB13, KAT5, LEP, MYOD1, OR10H2, PAX2, PBRM1, PTHLH, RHOA, RUVBL1, RUVBL2, SAP130, TFAP2C, TGFB2, TRRAP, XBP1, ZIC2
Column: main.nxml-Table_2-Transcription_factor

Genes (62): AR, BCL6, DLX4, DNMT1, EGR3, ELK1, ESR1, ETS1, ETS2, FOXL2, FOXM1, FOXP1, GATA3, GLI1, HIF1A, HMGA2, HNF4A, HSF1, KLF2, LEF1, MECOM, MYB, MYC, NCOA1, NFE2L2, NFKB1, NFXL1, NR2C2, NR4A2, OTX2, PAX3, POU1F1, PPARA, RARA, RELA, REST, RUNX1, SALL4, SNAI1, SOX11, SOX17, SOX2, SOX7, SP1, SP3, SPDEF, SRF, STAT3, TET1, TFAP2C, TFEB, TP53, TP63, TWIST2, USF1, XBP1, YY1, YY2, ZFX, ZNF148, ZNF217, ZXDC
Column: mmc2.xlsx-Sheet1-Table_S1_Each_transcription_factor_activity_method_evaluated_124_perturbation_ex-periments_across_62_unique_transcription_factors_related_to_Figure_2; mmc6.xlsx-Sheet1-Unnamed_1

Genes (564): A1BG, ABCA3, ABCB1, ACACA, ACLY, ACTL6A, ADCY7, ADH1C, ADM, AGO1, AGO2, AGO3, AGO4, AIMP2, ANAPC1, APBB1, APC, APCDD1, APH1A, APP, AR, ASCL1, ASF1B, ATF1, ATF2, ATF4, ATG9A, ATR, AURKA, BACH1, BACH2, BAG1, BCL2, BCL2L1, BIN1, BMI1, CAD, CALCOCO1, CARM1, CASP4, CBFB, CBX3, CBX7, CCL2, CCNA2, CCNB1, CCNC, CCNE1, CCT3, CCT5, CD247, CD3D, CD3E, CD3G, CD4, CD80, CD86, CD8B, CDC25A, CDC25C, CDC26, CDC45, CDCA4, CDCA7, CDK1, CDK11B, CDK19, CDK4, CDK8, CDKN2A, CDKN2C, CDKN2D, CDT1, CEBPB, CEBPD, CEBPZ, CHD9, CHEK1, CHRM1, CIITA, CITED2, CKS2, CLOCK, COL10A1, COL1A1, COL1A2, COL3A1, COL5A2, COL6A1, COL6A3, CREB1, CREB5, CREBBP, CREG1, CREM, CRTC2, CRY2, CTCF, CTDP1, CUX1, CYP2E1, DAPK2, DBF4, DCP2, DDB2, DDX17, DDX18, DHX15, DKK1, DLL4, DLX5, DNMT1, DNMT3A, DPY30, DR1, DTL, DUSP1, DVL3, E2F1, E2F2, E2F3, E2F4, E2F5, E2F7, E2F8, E4F1, EAPP, ECT2, EDN1, EDNRA, EHMT1, EHMT2, EI24, EIF3B, EIF3C, ELF3, ELF4, ELK1, EN1, ENO1, EPCAM, EPHB3, EPRS1, ERBB4, ERCC3, ERF, ERG, ESR1, ESR2, ESRRA, ETS1, ETS2, ETV4, ETV5, EWSR1, EXOSC8, EZH2, FAM120B, FANCD2, FANCI, FAS, FASLG, FASN, FBP1, FBXO43, FBXO5, FCGR1A, FDPS, FHL2, FN1, FOS, FOSL1, FOXA1, FOXD3, FOXM1, FOXQ1, GAB1, GABARAPL1, GAPDH, GATA2, GATA3, GATA4, GATA6, GLI1, GLI3, GMNN, GNAI1, GNAI3, GNL3, GRB2, GTF2F2, GTF2H2, GTF2H4, H2AZ1, HBEGF, HBP1, HDAC11, HDAC2, HDAC4, HDAC9, HDGF, HELLS, HERC5, HEY2, HIF1A, HIF3A, HIGD1A, HIPK2, HMGA1, HMGB2, HMGCR, HNF1A, HOXA1, HOXC6, HSF1, HSF2, HSP90AB1, HSP90B1, HSPD1, HSPE1, HTATIP2, ICAM1, IFNA10, IFNAR2, IGFBP6, IL10, IL12A, IL12RB1, IL12RB2, IL18, IL18R1, IL18RAP, IL1A, IL1B, IL23A, IL27, IL27RA, IL2RA, IL2RG, IL6ST, ILF2, ILF3, ING4, INSR, INTS7, IRF1, IRF3, IRF8, IRF9, ITGA11, ITGB2, JAK1, JAK3, KANK1, KAT5, KCNIP3, KDM4B, KDR, KIF23, KIR3DL1, KLF15, KLF2, KLF4, KLF5, KLF6, KLK4, KRT18, LCK, LDHA, LDHB, LEF1, LEPR, LIMD1, LIN37, LIN52, LIN9, LMO4, LONP1, LPAR1, LRRFIP1, MACROH2A1, MAFG, MAML2, MAML3, MAMLD1, MAP3K5, MAPK14, MAPK3, MAX, MCM10, MCM5, MCM6, MCM7, MCM8, MDC1, MED10, MED13, MED13L, MED15, MED16, MED17, MED18, MED23, MED26, MED27, MED29, MED30, MED31, MED7, MED8, MED9, MGST1, MMP1, MMP7, MRTFA, MSH2, MSLN, MSX1, MT1G, MTA1, MTA2, MTA3, MTTP, MUC1, MYB, MYBL2, MYC, MYCBP, MYCN, MYD88, MYO1E, MZF1, NCF1, NCOA1, NCOA2, NCOA3, NCOA4, NCOR1, NELFB, NELFE, NF1, NFATC1, NFATC3, NFE2L1, NFIB, NFIC, NFIL3, NFKB2, NFYA, NFYC, NHLH2, NOP56, NOTCH1, NPAS2, NPDC1, NR0B2, NR1D1, NR1H3, NR1I2, NR2F1, NR2F2, NR4A2, NRIP1, NRL, NUCLEOLIN, NUP155, NUTF2, ODC1, PANK1, PARN, PARP1, PAX3, PAX6, PBX1, PBX2, PCK1, PCK2, PCNA, PDE4B, PER2, PFKL, PGK1, PGR, PHB2, PHOX2B, PIAS3, PIAS4, PIK3R1, PIM1, PKNOX1, PLAG1, PLAGL2, PLK1, PLK4, PLTP, PML, POLD1, POLE3, POLR2B, POLR2C, POLR2D, POLR2F, POLR2H, POLR2I, POLR2J, POU2AF1, POU2F2, POU4F1, POU5F1, PPARA, PPARD, PPARGC1A, PPARGC1B, PPAT, PPIF, PPP1R13B, PPRC1, PRF1, PRKCA, PRKCD, PRKCQ, PROX1, PSEN1, PSMG1, PTMA, PTPA, PTTG1, PURA, RACGAP1, RAD51, RAI1, RARA, RB1, RBBP7, RBL2, RCC1, RELA, REST, RFC2, RFX5, RHOA, RNF14, RPL13, RPL32, RPS16, RPS20, RRP1B, RUNX1, RUNX2, RUNX3, RUVBL1, RXRA, RXRB, SAA1, SAA2, SAP18, SATB1, SCARB1, SEMA4A, SERPINB5, SF1, SFPQ, SGK1, SH3GLB1, SIM2, SIN3A, SIRT1, SIRT2, SKP2, SMAD3, SMARCA4, SMARCB1, SMARCC1, SNAI1, SNRPB, SNRPD3, SNW1, SOX17, SOX6, SOX9, SP1, SP2, SPDEF, SPI1, SPIB, SREBF1, SRF, SRM, SRSF3, SSRP1, ST6GAL1, STAM, STAT1, STAT5A, STAT5B, STAT6, STIL, SUPT3H, SUPT5H, SUPT7L, SYNM, TADA2B, TAF9, TBP, TBX2, TBX3, TCF12, TCF3, TCF4, TCF7, TCF7L1, TCF7L2, TERT, TFAP2B, TFDP1, TFDP2, TFRC, TGS1, THBS1, THRAP3, TIMP3, TK1, TLE1, TLX1, TM7SF2, TNF, TNFRSF10A, TNFRSF10B, TNFRSF10D, TNIK, TNRC6A, TNRC6C, TOM1, TOPBP1, TP53BP2, TRAP1, TRIB3, TRRAP, TSPO, TYK2, TYMS, UBE2C, UBE2E1, UHRF1, UNG, URI1, USF1, USF2, USP7, VEGFA, WWTR1, XBP1, XPC, YAP1, YWHAE, ZBTB2, ZEB1, ZIC1, ZNF175, ZNF24, ZNF267, ZNF300, ZNF350, ZNFX1
Column: mmc9.xlsx-Sheet1-Table_S8_Differential_gene_regulatory_network_in_BIDC_primary_patient_samples_related_to_Figure_4

Genes (678): A2M, ABCA3, ABCB1, ABCB4, ABCB8, ABCC1, ABCC3, ACACA, ACACB, ACLY, ACRV1, ADAM10, ADD1, ADIPOQ, ADM, ADRB2, AGER, AGR2, AKT1, AKT3, ALAS1, ALOX15, ANG, ANGPT1, ANXA8, APAF1, APC, APOA1, APOA5, APOBR, APP, AR, ARF1, ARF6, ASCL1, ASF1B, ASNS, ASS1, ATF1, ATF4, ATP2A3, ATR, AURKA, AURKB, AXIN1, AXIN2, BAG3, BAK1, BAX, BBC3, BCAT1, BCL11A, BCL2, BCL2A1, BCL2L1, BCL2L11, BDKRB2, BHLHE40, BIRC2, BIRC3, BIRC5, BMI1, BMP2, BMP4, BNIP3L, BRCA2, BTG2, C3, CA9, CACNA1G, CAD, CASP1, CASP2, CASP3, CASP7, CASP9, CBS, CBX4, CCL2, CCL20, CCL3, CCNA1, CCNA2, CCNB1, CCNB2, CCND1, CCNE1, CCR1, CCR2, CCR3, CCR5, CD2, CD34, CD36, CD38, CD3E, CD3G, CD4, CD40, CD58, CD80, CD83, CD86, CDC25A, CDC25B, CDC25C, CDC34, CDC45, CDCA7, CDH1, CDH3, CDH5, CDH6, CDK1, CDK20, CDK4, CDK6, CDKN1B, CDKN2A, CDKN2B, CDKN2C, CDT1, CEACAM1, CEBPB, CEBPD, CENPA, CENPF, CERS2, CFLAR, CHAC1, CHEK1, CHEK2, CHRNA1, CIITA, CIP2A, CISH, CITED2, CKS1B, CLDN5, CLOCK, CNTNAP2, COL11A1, COL1A1, COL1A2, COL24A1, COL3A1, CORO1C, CP, CPT1A, CPT2, CREB1, CREBBP, CRHBP, CRHR1, CRLF1, CRY2, CSDE1, CSF2, CTDSP2, CTNNBIP1, CTSB, CTSS, CUX1, CXADR, CXCL10, CXCL12, CXCL14, CXCL8, CXCL9, CXCR4, CYBB, CYCS, CYP11A1, CYP2E1, CYP4A11, CYP51A1, CYP7B1, CYSLTR1, DAPK1, DAPK2, DBF4, DBP, DCN, DDIT4, DDX18, DGKG, DKC1, DKK1, DKK3, DLG4, DNMT1, DNMT3A, DNMT3B, DR1, DUSP1, DUSP10, DUSP4, DUSP5, E2F1, E2F2, E2F3, E2F4, E2F5, E2F7, EAPP, EBNA1BP2, EDEM1, EDN1, EED, EIF2AK2, EIF3M, EIF4A1, EIF4G1, ELMO3, ENO1, EPCAM, EPHA1, EPOR, ERBB2, ERBB3, ERG, ESR1, ESRRA, ESRRG, ETS1, ETV4, ETV5, EZH2, EZR, FABP5, FABP7, FAF1, FANCD2, FANCI, FAS, FASLG, FASN, FBXO5, FCGRT, FDPS, FDXR, FGF21, FGFR3, FHL2, FMR1, FOS, FOSL1, FOXA1, FOXC2, FOXD3, FOXM1, FOXP1, FST, FURIN, FUT3, GAD1, GAPDH, GATA3, GATA4, GCM1, GFER, GGPS1, GJA1, GLI1, GLIPR1, GMPS, GNRH2, GOSR2, GPAM, GREB1, GRHL1, GRPR, GSTM1, GSTP1, GTF2H2, GZMA, GZMB, HBEGF, HBP1, HCN2, HDAC2, HDAC9, HECA, HEY2, HEYL, HIF1A, HMGA1, HMGCR, HMGCS2, HNF1A, HOXB1, HPSE, HRK, HSD17B11, HSD17B2, HSD17B6, HSP90B1, HSPA4, HSPA5, HSPD1, ICAM1, ID1, ID4, IDO2, IFNA10, IFNB1, IFNG, IGF1, IGF1R, IGF2R, IGFBP3, IL10, IL12A, IL12RB2, IL18, IL1B, IL1R1, IL23A, IL27, IL2RA, INCENP, ING4, INSR, IRF1, IRF3, IRF4, IRF8, IRF9, ITGA6, ITGB2, ITGB4, ITGB5, IVL, KCNIP4, KCNN4, KCTD6, KDR, KIF2C, KIR3DL1, KIT, KITLG, KLF15, KLF4, KLF5, KLF6, KLK4, KRT14, KRT19, LAMA1, LAMA3, LCK, LCN2, LDHA, LEF1, LEP, LIN28B, LRP5, LRRN3, LTA, LTBR, LTC4S, LYZ, MAD2L1, MAOA, MAP2K4, MAP3K5, MAT2A, MAT2B, MBP, MCL1, MCM10, MCM2, MCM3, MCM4, MCM5, MCM6, MCM7, MCM8, MDC1, MDM4, ME1, MEFV, MET, MIA, MKI67, MLH1, MMP1, MMP10, MMP11, MMP12, MMP2, MMP7, MPO, MSH2, MST1, MSX1, MT1G, MTA1, MTA3, MUC1, MUC6, MXD4, MYB, MYBL2, MYC, MYCBP, MYCN, MYCT1, NAMPT, NAT1, NCF1, NCF2, NDC80, NDRG1, NDRG2, NDUFV2, NEDD4, NEK2, NES, NF1, NFATC1, NFATC3, NFKBIB, NFYA, NLK, NOL7, NOLC1, NOTCH1, NOTCH4, NPAS2, NQO1, NR0B2, NR1D1, NR1H3, NR1I2, NR2E3, NR2F1, NR5A2, NRCAM, NRIP1, NUCLEOLIN, OCLN, ODC1, ORC1, OSM, PARP1, PAX6, PCK1, PCK2, PCNA, PDCD10, PDGFRB, PDK4, PDX1, PER2, PER3, PERM1, PEX11A, PF4, PFKL, PGK1, PGM1, PGR, PIM1, PIP5K1C, PISD, PKM, PKP3, PLAC1, PLAT, PLAUR, PLIN1, PLIN2, PLK1, PMAIP1, PML, PNRC2, POLR3D, POR, POU5F1, PPARA, PPARD, PPARGC1A, PPP2CA, PRDM1, PRDX3, PRF1, PRG2, PRKCE, PRKCQ, PRODH, PROX1, PRTN3, PSEN1, PSEN2, PSMB9, PSMC5, PTBP1, PTMA, PTPN1, PTTG1IP, PURA, RAD51, RANBP1, RARA, RARB, RASGEF1B, RB1, RBL1, RBM38, RCC1, RECK, RELA, REPS2, RGL1, RGN, RHOA, RIPK2, RNASE2, RPL11, RRM2, RUNX1, RUNX2, RUNX3, RXRA, S100A10, S100A4, S100B, S1PR1, SAA2, SAT1, SC5D, SDC1, SERBP1, SERPINA1, SERPINB5, SERPINC1, SERPINF1, SERPINI1, SFI1, SFRP1, SFTPA2, SFXN3, SGK1, SIGIRR, SIGMAR1, SIRT1, SKP2, SLC11A1, SLC19A1, SLC20A1, SLC22A10, SLC25A27, SLC27A1, SLC2A1, SLC2A3, SMAD3, SMPD1, SMUG1, SNAI1, SND1, SOCS1, SOCS3, SOCS4, SOD2, SP1, SP5, SPI1, SPINK4, SREBF1, SRF, SRP9, SRR, ST3GAL4, STAR, STARD3, STARD7, STAT1, STAT5A, STAT5B, STAT6, SUMO2, SURF2, SYP, SYVN1, TAF4B, TAF7, TAP1, TBP, TBX2, TCF7, TCF7L1, TCF7L2, TERT, TFAM, TFAP4, TFB2M, TFDP1, TFF1, TFF3, TFRC, TGFA, TGFB3, TGIF2, THBD, THBS1, THY1, TIAM2, TICAM1, TIMP3, TK1, TLCD3A, TLR2, TLR3, TM4SF1, TM7SF2, TMEM158, TNF, TNFAIP3, TNFRSF10A, TNFRSF10B, TNFRSF10D, TNFRSF12A, TNFRSF13C, TNFRSF17, TNFRSF1A, TNFRSF1B, TNFRSF21, TNFRSF4, TNFRSF9, TNFSF10, TNFSF14, TNFSF4, TOM1, TOP2A, TP53BP2, TP53I3, TP53INP1, TPP1, TRAF1, TRAF2, TRIB3, TSC2, TSPYL2, TXN, TXNIP, TYMS, UBE2C, UBE2S, UBTF, UGCG, UGDH, UGT2B15, UHRF1, UPP1, UTRN, VAMP2, VEGFA, VIM, VMP1, VTN, VWF, WASF1, WASF3, WNT4, WNT5A, WNT7B, WWOX, WWP1, XBP1, XIAP, XPA, XPO1, YEATS4, YWHAG, ZEB1, ZFHX3, ZFP42
Column: mmc9.xlsx-Sheet1-Unnamed_2

Genes (1744): AATF, ACTL6A, ADIPOQ, ADNP, ADNP2, AEBP1, AFF1, AFF3, AFF4, AGO1, AGO2, AGO3, AGO4, AGT, AHCTF1, AHR, AIRE, AKT1, ALB, ALDH2, ALX1, ALX4, ANGPT1, ANKZF1, ANXA1, APP, AR, ARID2, ARID3A, ARID4A, ARNT, ARNT2, ASCL2, ASH1L, ASH2L, ATAD2, ATF1, ATF2, ATF3, ATF4, ATF5, ATF6, ATF6B, ATF7, ATG5, ATM, ATOH8, ATR, BACH1, BACH2, BAG1, BATF, BATF2, BATF3, BAZ1A, BAZ1B, BAZ2B, BBX, BCL11A, BCL11B, BCL2, BCL2L1, BCL3, BCL6, BCL6B, BCLAF1, BDNF, BECN1, BHLHA15, BHLHE23, BHLHE40, BHLHE41, BLVRA, BLZF1, BMAL1, BMAL2, BMP2, BMP6, BNC2, BNIP3L, BPTF, BRAF, BRCA1, BRD4, BRD8, BRPF1, BTAF1, BUD31, C5, CAMTA1, CARHSP1, CARM1, CASP3, CASR, CASZ1, CAT, CBFA2T2, CBFA2T3, CBL, CBR1, CBX2, CC2D1A, CCN1, CCNC, CCND1, CCNH, CCNK, CCNT1, CCNT2, CD247, CD3D, CD3E, CD3G, CD40LG, CDC5L, CDK12, CDK19, CDK7, CDK8, CDK9, CDKN1A, CDKN2A, CDX2, CEBPA, CEBPB, CEBPD, CEBPE, CEBPG, CEBPZ, CFTR, CGB5, CGB8, CGGBP1, CHD5, CHD9, CHEK1, CHRNA7, CIC, CITED1, CITED2, CIZ1, CLEC4E, CLOCK, CNBP, CNOT7, CNOT8, CNR2, CREB1, CREB3, CREB3L1, CREB3L2, CREB3L3, CREB3L4, CREB5, CREBBP, CREBL2, CREM, CRTC2, CRX, CSF1, CSF2, CSF3, CSRNP1, CSRNP2, CTBP1, CTBP2, CTCF, CTDP1, CTNNB1, CUX1, CUX2, CXCL12, CXCL8, CXXC1, CYBA, CYP2E1, CYP3A4, DBP, DDIT3, DLX1, DLX2, DLX4, DMAP1, DMRTC2, DMTF1, DNLZ, DNMT1, DNMT3A, DNMT3B, DRAP1, DZIP3, E2F1, E2F2, E2F3, E2F4, E2F5, E2F6, E2F7, E2F8, E4F1, EBF1, EBF2, EBF3, EBF4, ECSIT, EDF1, EDN1, EDNRA, EGF, EGFR, EGR1, EGR2, EGR3, EGR4, EHF, EIF4E, ELAVL1, ELF1, ELF2, ELF3, ELF4, ELK1, ELK3, ELK4, ELL, ELOA, ELOA2, ELOB, ELOC, EN1, ENO1, EOMES, EP300, EPAS1, EPO, ERBB2, ERCC2, ERCC3, ERF, ERG, ERN1, ESR1, ESR2, ESRRA, ESRRB, ETS1, ETS2, ETV1, ETV2, ETV3, ETV4, ETV5, ETV7, EWSR1, EZH2, EZR, F2, FAM120B, FANCD2, FANCI, FBXW7, FGF2, FGF8, FIZ1, FLI1, FLYWCH1, FN1, FOS, FOSB, FOSL1, FOSL2, FOXA1, FOXA2, FOXC1, FOXD1, FOXD2, FOXD3, FOXD4, FOXD4L1, FOXF2, FOXH1, FOXI1, FOXJ1, FOXJ2, FOXJ3, FOXK1, FOXK2, FOXL1, FOXM1, FOXN1, FOXN2, FOXN3, FOXO1, FOXO3, FOXO4, FOXO6, FOXP1, FOXP2, FOXP3, FOXQ1, FSHB, FUBP1, GABPA, GABPB1, GABPB2, GAS7, GATA1, GATA2, GATA3, GATA4, GATA5, GATA6, GATAD1, GATAD2A, GATAD2B, GBA1, GCM1, GFI1, GFI1B, GH1, GHRL, GLI1, GLI2, GLI3, GLIS2, GLIS3, GLO1, GMEB1, GON4L, GPBP1, GPBP1L1, GPER1, GREM1, GRHL1, GSC, GSK3B, GSN, GSTM1, GTF2A2, GTF2F1, GTF2F2, GTF2H1, GTF2H2, GTF2H3, GTF2H4, GTF2H5, GTF2I, GTF2IRD1, GTF2IRD2, GTF2IRD2B, GTF3A, GZF1, HAND1, HBP1, HCFC1, HCLS1, HDAC1, HDAC2, HDAC3, HDGF, HDX, HELZ, HELZ2, HES1, HES2, HES4, HES6, HES7, HESX1, HEY1, HEY2, HEYL, HGF, HHEX, HIC1, HIC2, HIF1A, HINFP, HIRA, HIVEP1, HIVEP2, HIVEP3, HLF, HLTF, HLX, HMBOX1, HMG20B, HMGA1, HMGA2, HMGB1, HMGB2, HMGN5, HMOX1, HMX1, HNF1A, HNF4A, HNRNPAB, HNRNPD, HOMEZ, HOPX, HOXA1, HOXA10, HOXA11, HOXA13, HOXA2, HOXA3, HOXA4, HOXA5, HOXA6, HOXA7, HOXA9, HOXB2, HOXB3, HOXB4, HOXB5, HOXB6, HOXB7, HOXB8, HOXB9, HR, HRAS, HRH1, HRH2, HRH4, HSF1, HSF2, HSF4, HSF5, HSPA1A, HSPA1B, HSPA5, ICAM1, IFI16, IFNA1, IFNA13, IFNA2, IFNB1, IFNG, IFT57, IGF1, IGF1R, IKBKB, IKZF1, IKZF2, IKZF3, IKZF4, IKZF5, IL10, IL12A, IL12B, IL12RB1, IL12RB2, IL13, IL15, IL18, IL18R1, IL18RAP, IL1A, IL1B, IL2, IL23A, IL23R, IL24, IL2RA, IL2RB, IL2RG, IL4, IL6, ILF2, ILF3, ING4, INS, IRF1, IRF2, IRF3, IRF4, IRF5, IRF6, IRF7, IRF8, IRF9, IRX1, IRX3, IRX5, ISL2, JAK1, JAK2, JAK3, JARID2, JAZF1, JUN, JUNB, JUND, KAT2A, KAT2B, KAT5, KCNH8, KDM1A, KDM5A, KDM5B, KDM5C, KEAP1, KLF1, KLF10, KLF12, KLF13, KLF16, KLF2, KLF3, KLF4, KLF5, KLF6, KLF7, KLF8, KLF9, KRABD5, KRAS, L3MBTL1, L3MBTL4, LBX2, LCK, LCN2, LCOR, LEF1, LEP, LHX3, LHX4, LHX6, LITAF, LMO2, LMO4, LMX1B, LYL1, LZTFL1, LZTR1, LZTS1, MAEL, MAF, MAFA, MAFB, MAFF, MAFG, MAFK, MAML1, MAML2, MAML3, MAMLD1, MAP2K1, MAP2K6, MAPK1, MAPK11, MAPK14, MAPK3, MAPK8, MAPK8IP1, MAPK9, MAX, MAZ, MBD1, MBD2, MDC1, MECOM, MECP2, MED1, MED10, MED11, MED12, MED13, MED13L, MED14, MED15, MED16, MED17, MED18, MED19, MED20, MED21, MED22, MED23, MED24, MED25, MED26, MED27, MED28, MED29, MED30, MED31, MED4, MED6, MED7, MED8, MED9, MEF2A, MEF2B, MEF2C, MEF2D, MEIS1, MEIS2, MEIS3, MEOX1, MESP1, MESP2, MET, MGA, MIER2, MIER3, MIF, MITF, MIXL1, MLLT10, MLX, MLXIP, MLXIPL, MMP14, MNAT1, MNT, MNX1, MORC1, MORC3, MORC4, MOV10, MRPL28, MRRF, MRTFA, MSC, MSL3, MSRB2, MSX1, MSX2, MT1A, MT2A, MTA1, MTA2, MTA3, MTF1, MTF2, MTOR, MXD1, MXD3, MXD4, MXI1, MYB, MYBL1, MYBL2, MYC, MYCN, MYNN, MYOD1, MYOG, MYPOP, MYT1, MZF1, NAT14, NCOA1, NCOA2, NCOA3, NCOA6, NCOR1, NELFA, NELFB, NELFCD, NELFE, NF1, NFAT5, NFATC1, NFATC2, NFATC3, NFATC4, NFE2, NFE2L1, NFE2L2, NFE2L3, NFIA, NFIB, NFIC, NFIL3, NFIX, NFKB1, NFKB2, NFKBIA, NFRKB, NFX1, NFXL1, NFYA, NFYB, NFYC, NGF, NHLH1, NKRF, NKX2-1, NKX2-3, NKX3-1, NOAZFP, NOCT, NOG, NOLC1, NOTCH1, NOTCH2, NOTCH3, NOTCH4, NPAS1, NPAS2, NPAT, NPM1, NQO1, NR1D1, NR1D2, NR1H2, NR1H3, NR1H4, NR1I2, NR1I3, NR2C1, NR2C2, NR2F1, NR2F2, NR2F6, NR3C1, NR3C2, NR4A1, NR4A2, NR4A3, NR5A1, NR5A2, NR6A1, NRF1, NRL, NSD2, OLIG1, OLIG2, ONECUT1, ONECUT2, ONECUT3, OR5I1, OSM, OTX1, OVOL1, PA2G4, PARG, PARP1, PATZ1, PAX2, PAX3, PAX4, PAX5, PAX6, PAX8, PBX1, PBX2, PBX3, PBX4, PCBP1, PCGF2, PCGF6, PDGFB, PDX1, PEG3, PER1, PFDN1, PGR, PHF1, PHF2, PHF20, PHF21A, PHF5A, PHTF1, PHTF2, PIK3CA, PIK3R1, PITX1, PITX2, PKNOX1, PLAG1, PLAGL1, PLAGL2, POLR2A, POLR2B, POLR2C, POLR2D, POLR2E, POLR2F, POLR2G, POLR2H, POLR2I, POLR2J, POLR2K, POLR2L, PON1, POU1F1, POU2F1, POU2F2, POU3F1, POU3F2, POU4F1, POU5F1, POU5F1B, POU5F2, POU6F1, PPARA, PPARD, PPARG, PPARGC1A, PRDM1, PRDM10, PRDM15, PRDM16, PRDM2, PRDM4, PRDM8, PRDX4, PRKAA1, PRKAA2, PRKACA, PRKCA, PRKCD, PRKCE, PRKDC, PRKN, PRMT1, PRRX2, PSMC3IP, PTEN, PTF1A, PTGDR, PTGS2, PTHLH, PTK2, PURA, PURB, RAC1, RAD51D, RARA, RARB, RARG, RB1, RBAK, RBBP4, RBCK1, RBL1, RBL2, RBPJ, RBSN, RC3H2, RCHY1, RCOR2, REL, RELA, RELB, REPIN1, RERE, REST, REXO4, RFX1, RFX2, RFX3, RFX5, RFX7, RFXANK, RFXAP, RHOA, RHOXF1, RLF, RNF141, RNF6, RORA, RORB, RORC, RPL7, RREB1, RRN3, RTL3, RUNX1, RUNX2, RUNX3, RUVBL1, RUVBL2, RXRA, RXRB, RXRG, S100B, SALL2, SALL4, SARNP, SATB1, SATB2, SCAND1, SCML1, SCML2, SCML4, SCX, SCYL1, SERPINB5, SF1, SHH, SHOX2, SIN3A, SIRT1, SIRT3, SIX5, SLC2A4RG, SLC30A9, SMAD1, SMAD2, SMAD3, SMAD4, SMAD5, SMAD7, SMAD9, SMARCA4, SMARCD3, SNAI1, SNAI2, SNAI3, SNAPC2, SNAPC4, SNAPC5, SNW1, SOD1, SOD2, SOHLH2, SOX12, SOX13, SOX15, SOX18, SOX4, SOX5, SOX6, SOX8, SOX9, SP1, SP100, SP140, SP2, SP3, SP4, SP6, SP7, SPDEF, SPEN, SPI1, SPIB, SPZ1, SQSTM1, SREBF1, SREBF2, SRF, SRY, SSRP1, ST18, STAT1, STAT2, STAT3, STAT4, STAT5A, STAT5B, STAT6, STK11, STRN3, SUPT16H, SUPT3H, SUPT4H1, SUPT5H, SUPT6H, SUPT7L, TADA2A, TADA3, TAF10, TAF12, TAF1B, TAF1D, TAF2, TAF4, TAF5, TAF5L, TAF6, TAF7, TAF9, TAF9B, TAL1, TARDBP, TBL1X, TBL1XR1, TBP, TBX1, TBX15, TBX18, TBX19, TBX21, TBX3, TBX6, TCEA1, TCEAL1, TCEANC2, TCF12, TCF15, TCF20, TCF3, TCF4, TCF7, TCF7L1, TCF7L2, TCFL5, TEAD1, TEAD2, TEAD3, TEAD4, TEF, TFAM, TFAP2A, TFAP2C, TFAP2E, TFAP4, TFCP2, TFCP2L1, TFDP1, TFDP2, TFE3, TFEB, TFEC, TFIP11, TGFA, TGFB1, TGFB2, TGFB3, TGIF1, TGIF2, TGS1, THAP1, THAP11, THAP7, THPO, THRA, THRAP3, THRB, TLR4, TLX2, TNF, TNFSF10, TNFSF11, TNRC6A, TNRC6B, TNRC6C, TOP2A, TOP2B, TOX2, TP53, TP63, TP73, TRAF4, TRAFD1, TRIM16, TRIM22, TRIM25, TRIM27, TRIM28, TRIM33, TRPS1, TRPV1, TRRAP, TSC22D1, TSC22D2, TSC22D3, TSC22D4, TSHZ2, TSHZ3, TSLIG1, TULP4, TUT4, TUT7, TWIST1, TWIST2, TXN, TYK2, UBN1, UBP1, UCP1, UHRF1, UNCX, USF1, USF2, UTF1, VAV1, VDR, VEGFA, VENTX, VEZF1, VPS72, VSX1, WIZ, WT1, XBP1, XPA, YBX1, YBX2, YEATS4, YY1, YY2, ZBED1, ZBED3, ZBED4, ZBTB1, ZBTB10, ZBTB11, ZBTB12, ZBTB14, ZBTB16, ZBTB17, ZBTB18, ZBTB2, ZBTB20, ZBTB22, ZBTB24, ZBTB25, ZBTB26, ZBTB3, ZBTB32, ZBTB33, ZBTB34, ZBTB35, ZBTB37, ZBTB38, ZBTB39, ZBTB4, ZBTB40, ZBTB41, ZBTB43, ZBTB44, ZBTB45, ZBTB46, ZBTB47, ZBTB48, ZBTB49, ZBTB5, ZBTB6, ZBTB7A, ZBTB7B, ZBTB7C, ZBTB8A, ZBTB9, ZC3H11A, ZC3H12A, ZC3H12B, ZC3H12C, ZC3H12D, ZC3H13, ZC3H14, ZC3H15, ZC3H18, ZC3H3, ZC3H4, ZC3H6, ZC3H7A, ZC3H7B, ZC3H8, ZC3HAV1, ZC3HAV1L, ZC3HC1, ZC4H2, ZCCHC10, ZCCHC12, ZCCHC17, ZCCHC2, ZCCHC24, ZCCHC3, ZCCHC4, ZCCHC7, ZCCHC8, ZCCHC9, ZCWPW1, ZDBF2, ZDHHC1, ZDHHC11, ZDHHC11B, ZDHHC12, ZDHHC13, ZDHHC15, ZDHHC16, ZDHHC17, ZDHHC18, ZDHHC19, ZDHHC2, ZDHHC20, ZDHHC21, ZDHHC23, ZDHHC24, ZDHHC3, ZDHHC4, ZDHHC5, ZDHHC6, ZDHHC7, ZDHHC8, ZDHHC9, ZEB1, ZEB2, ZFAND1, ZFAND2B, ZFAND3, ZFAND5, ZFAND6, ZFAT, ZFC3H1, ZFHX2, ZFP1, ZFP14, ZFP2, ZFP28, ZFP3, ZFP30, ZFP36, ZFP36L1, ZFP36L2, ZFP37, ZFP41, ZFP57, ZFP62, ZFP64, ZFP82, ZFP90, ZFP91, ZFP92, ZFPM1, ZFPM2, ZFR, ZFR2, ZFX, ZFY, ZFYVE1, ZFYVE16, ZFYVE19, ZFYVE21, ZFYVE26, ZFYVE27, ZFYVE28, ZFYVE9, ZGLP1, ZGPAT, ZHX1, ZHX2, ZHX3, ZIC1, ZIC2, ZIC3, ZIK1, ZKSCAN1, ZKSCAN2, ZKSCAN3, ZKSCAN4, ZKSCAN5, ZMAT1, ZMAT2, ZMAT3, ZMAT5, ZMIZ1, ZMIZ2, ZMYM1, ZMYM2, ZMYM3, ZMYM4, ZMYM5, ZMYM6, ZMYND10, ZMYND11, ZMYND12, ZMYND19, ZMYND8, ZNF10, ZNF100, ZNF101, ZNF107, ZNF114, ZNF117, ZNF12, ZNF121, ZNF124, ZNF132, ZNF133, ZNF134, ZNF135, ZNF136, ZNF138, ZNF140, ZNF141, ZNF142, ZNF143, ZNF146, ZNF148, ZNF154, ZNF155, ZNF157, ZNF16, ZNF160, ZNF165, ZNF169, ZNF17, ZNF174, ZNF175, ZNF18, ZNF180, ZNF181, ZNF182, ZNF184, ZNF185, ZNF189, ZNF19, ZNF195, ZNF197, ZNF2, ZNF20, ZNF200, ZNF202, ZNF205, ZNF207, ZNF208, ZNF211, ZNF212, ZNF213, ZNF214, ZNF215, ZNF217, ZNF219, ZNF22, ZNF221, ZNF222, ZNF223, ZNF224, ZNF225, ZNF226, ZNF227, ZNF229, ZNF23, ZNF230, ZNF232, ZNF233, ZNF234, ZNF235, ZNF236, ZNF239, ZNF24, ZNF248, ZNF25, ZNF251, ZNF253, ZNF254, ZNF256, ZNF257, ZNF26, ZNF260, ZNF263, ZNF264, ZNF266, ZNF267, ZNF268, ZNF274, ZNF275, ZNF276, ZNF277, ZNF28, ZNF280B, ZNF280C, ZNF281, ZNF282, ZNF283, ZNF284, ZNF285, ZNF286A, ZNF292, ZNF296, ZNF3, ZNF30, ZNF300, ZNF302, ZNF304, ZNF311, ZNF316, ZNF317, ZNF318, ZNF32, ZNF320, ZNF324, ZNF324B, ZNF326, ZNF329, ZNF331, ZNF333, ZNF334, ZNF335, ZNF337, ZNF33A, ZNF33B, ZNF34, ZNF341, ZNF343, ZNF346, ZNF347, ZNF35, ZNF350, ZNF354A, ZNF354B, ZNF354C, ZNF358, ZNF362, ZNF366, ZNF367, ZNF37A, ZNF382, ZNF383, ZNF384, ZNF385A, ZNF385C, ZNF385D, ZNF391, ZNF394, ZNF395, ZNF396, ZNF397, ZNF398, ZNF404, ZNF407, ZNF408, ZNF41, ZNF410, ZNF414, ZNF415, ZNF416, ZNF417, ZNF418, ZNF419, ZNF420, ZNF423, ZNF425, ZNF426, ZNF428, ZNF429, ZNF43, ZNF430, ZNF431, ZNF432, ZNF433, ZNF436, ZNF438, ZNF439, ZNF44, ZNF440, ZNF442, ZNF443, ZNF444, ZNF445, ZNF446, ZNF449, ZNF45, ZNF451, ZNF460, ZNF461, ZNF462, ZNF467, ZNF468, ZNF469, ZNF470, ZNF471, ZNF473, ZNF474, ZNF48, ZNF480, ZNF483, ZNF484, ZNF485, ZNF486, ZNF488, ZNF490, ZNF491, ZNF492, ZNF493, ZNF496, ZNF497, ZNF500, ZNF501, ZNF502, ZNF503, ZNF506, ZNF507, ZNF510, ZNF511, ZNF512, ZNF512B, ZNF513, ZNF514, ZNF516, ZNF517, ZNF518A, ZNF518B, ZNF519, ZNF521, ZNF524, ZNF526, ZNF527, ZNF528, ZNF529, ZNF530, ZNF532, ZNF534, ZNF540, ZNF541, ZNF543, ZNF544, ZNF546, ZNF547, ZNF548, ZNF549, ZNF550, ZNF551, ZNF552, ZNF554, ZNF555, ZNF557, ZNF558, ZNF559, ZNF561, ZNF562, ZNF563, ZNF564, ZNF565, ZNF566, ZNF567, ZNF568, ZNF569, ZNF57, ZNF570, ZNF571, ZNF572, ZNF573, ZNF574, ZNF575, ZNF576, ZNF577, ZNF578, ZNF579, ZNF580, ZNF581, ZNF582, ZNF583, ZNF584, ZNF585A, ZNF585B, ZNF586, ZNF587, ZNF589, ZNF592, ZNF593, ZNF594, ZNF595, ZNF596, ZNF597, ZNF598, ZNF599, ZNF600, ZNF606, ZNF607, ZNF608, ZNF609, ZNF610, ZNF611, ZNF613, ZNF614, ZNF615, ZNF616, ZNF618, ZNF619, ZNF620, ZNF621, ZNF622, ZNF624, ZNF625, ZNF626, ZNF627, ZNF628, ZNF629, ZNF630, ZNF638, ZNF639, ZNF641, ZNF644, ZNF646, ZNF648, ZNF649, ZNF652, ZNF653, ZNF654, ZNF655, ZNF658, ZNF660, ZNF662, ZNF664, ZNF665, ZNF667, ZNF668, ZNF669, ZNF670, ZNF671, ZNF672, ZNF674, ZNF675, ZNF677, ZNF678, ZNF680, ZNF681, ZNF682, ZNF683, ZNF684, ZNF687, ZNF688, ZNF689, ZNF69, ZNF691, ZNF692, ZNF695, ZNF696, ZNF697, ZNF699, ZNF7, ZNF70, ZNF700, ZNF701, ZNF703, ZNF704, ZNF706, ZNF707, ZNF709, ZNF71, ZNF711, ZNF713, ZNF714, ZNF717, ZNF718, ZNF721, ZNF726, ZNF730, ZNF737, ZNF74, ZNF740, ZNF746, ZNF747, ZNF749, ZNF75A, ZNF76, ZNF761, ZNF763, ZNF764, ZNF765, ZNF766, ZNF768, ZNF77, ZNF770, ZNF771, ZNF772, ZNF773, ZNF774, ZNF775, ZNF776, ZNF777, ZNF778, ZNF780A, ZNF780B, ZNF782, ZNF784, ZNF785, ZNF786, ZNF787, ZNF789, ZNF79, ZNF790, ZNF791, ZNF792, ZNF793, ZNF799, ZNF80, ZNF800, ZNF804A, ZNF805, ZNF808, ZNF81, ZNF813, ZNF816, ZNF821, ZNF823, ZNF827, ZNF829, ZNF83, ZNF830, ZNF831, ZNF835, ZNF836, ZNF837, ZNF839, ZNF84, ZNF841, ZNF843, ZNF844, ZNF845, ZNF846, ZNF85, ZNF852, ZNF853, ZNF860, ZNF862, ZNF875, ZNF90, ZNF91, ZNF92, ZNF93, ZNF98, ZNF99, ZNFX1, ZNHIT1, ZNHIT2, ZNHIT6, ZPR1, ZRANB1, ZRANB2, ZRANB3, ZRSR2, ZSCAN1, ZSCAN10, ZSCAN12, ZSCAN16, ZSCAN18, ZSCAN2, ZSCAN20, ZSCAN21, ZSCAN22, ZSCAN23, ZSCAN30, ZSCAN5A, ZSWIM1, ZSWIM3, ZSWIM4, ZSWIM5, ZSWIM6, ZSWIM7, ZUP1, ZXDA, ZXDB, ZXDC, ZZEF1, ZZZ3
Column: mmc10.xlsx-Sheet1-Unnamed_1

Paper: PMC10918219
